Paper: PMC6918026
Gene lists read by software from the paper's tables and supplementary files (Rummagene). Names were converted to human gene symbols, whatever the organism studied; row order is not kept.

Column: mSystems.00407-19-st001.docx-0-eCBome_target
Genes (5): CNR1 CNR2 GPR119 GPR55 TRPV1
